Source: Rummagene, which extracts columns of genes from supplementary tables. Genes are given as human symbols even where the study used another organism, and not in the table's order.

Genes (13): PPP1R15A TNFAIP3 SMAD6 IER3 ICAM1 ATF3 LIF BCL2A1 NR4A3 CCL20 ZNF165 MAFF CXCL2
Column: Table_2.xlsx-S2_File-Unnamed_0
Caption: ChIPseq studies and datasets from the ENCODE consortium (55, 56) ( Figure 5E , **Table S2**)  Click here for additional data file

Genes (298): CD14 IKZF1 CBX5 BSG CCAR2 PDPK1 TLR3 PFKFB3 HGF NUPR1 NLRP12 SELPLG SPI1 MYC COL18A1 GAPDH CCNK SPDEF ATF2 IL37 NFAT5 ILK BRD2 MAP3K14 RAC1 IL6 ATP2A1 TIMP1 CARM1 CTNNB1 TRAF2 PRKCE SMAD7 FCER2 SCD LGALS8 TP63 APP EPAS1 RNASE2 PGF MAVS KRAS YAP1 TLR5 MMP2 P2RX7 JAK1 SAMHD1 TLR6 SP1 TIFA IL4 ITGB1 E2F1 FCGR2A CLEC4E S100A7 PLAUR MAPK14 ERBB2 C5 ESRRA PDLIM2 INHBA WBP2 F7 NFKBIZ BUD23 TSLP IL36R SYK RNF138 SPHK1 LILRB4 FGF8 IL2 LY6E CAMP EDN1 IFNG ANXA2 LTB4R YY1 PLCE1 STAT3 TNFSF14 PLA2G2A CTSG NR4A2 HMGB1 TLR1 STAT1 DHX9 TNFRSF1A ATF6 STING1 CSF1R KITLG APOH TNF TICAM1 ESRRG TNIP3 S100A9 PAEP EZH2 IL1RN CD40LG NAMPT BMPR2 MIF SYVN1 LARP1 AHI1 FCGR2B TAB1 IL32 LPAR1 PPP2R5C PF4 PGR CAPN3 SMC3 SIRT6 POLR3G TLR8 PTGS2 TCIM IL33 ULBP1 NR1H4 EIF2AK2 MMP1 FCER1G MDM4 S100A8 CRP B4GALT6 TLR9 HSD11B1 RAF1 JUN IL1B IL36G ATF4 BCL6 PIN1 SOCS1 SAFB IFNL4 ACTN4 RNF31 TFEB AHR TNFRSF18 ELAVL1 CD36 FAT1 AURKB TP53 A2M F2 NFE2L2 IL36B FOXO4 CDK19 FGF2 IL13 IL3 JAG2 LPL CIC IRF4 IL1A IL17A NFATC2 PRL HSP90B1 IL15 SAA1 EIF3E GNA12 SGK1 RB1CC1 FOXA1 CHD1 TREM1 IRF1 IL17F IL21 FOXO1 BCL11B IFNB1 TLR7 PPRC1 RORC CGAS KDM3A TNFAIP3 RNASE1 GPER1 NSUN6 IFIH1 CSF2 TRIB3 IKBKB POU2F2 CEBPB NR3C1 WNT5A PAF1 LTA TPR RIGI CCL5 IRF3 EGF IRF2 IL18 TAP1 MAPK1 IGF1R CSF1 FOS PLG SFN G6PD IKBKG CREB1 MYCBP EZR NEUROG1 RBM5 TLR2 EGR1 SRC RNF216 ELF4 ADORA3 OSM MTOR INS XIAP RELA PTEN FOXA2 MAFB RC3H1 ESR1 CD28 CLEC7A SMARCA4 ARID1A TNFSF12 FOXL2 TLR4 PRTN3 PRKCD GLI1 IRF9 MAP2K1 CEBPA NFKB1 ECSIT JUNB CD40 PDCD4 IKZF3 IFNA2 EGFR TBK1 TCF4 ETS1 TGM2 IL36A SATB1 HIC1 KAT2B MTA3 IL27 CHUK IDO1 IL5 MYD88 CDKN2A NCR2 OSCAR RTKN IFNL1 FOXO3 PRKCA BTK HIF1A CXCL8 CNOT7 LIPG CD44
Column: Table_4.xlsx-Upstream_regulators-Upstream_Regulators
Caption: expression of genes was normalized to 18S or ZC2HC1C. All primers are listed in **Table S4**  Click here for additional data file

Paper: PMC9900176
